Paper: PMC3679160
Source: Rummagene, which extracts columns of genes from supplementary tables. Genes are given as human symbols even where the study used another organism, and not in the table's order.

Column: pone.0065854.s009.xlsx-Table_S6-Unnamed_12
Caption: disease network is presented in Figure S3, all pairwise disease relations were given in **Table S6**  Pairwise disease associations. (XLSX)  Click here for additional data file
Genes (48): AKT1, APOB, BMAL1, BMPR1A, BMPR2, CDK9, CNTF, CYP1A1, EP300, ERCC2, ERCC3, F2, F8, GLI2, HNF1A, IFNG, IGF1R, IL12A, IL12B, IL12RB1, IL2, IL23R, IL2RA, IL2RB, IL6, INS, INSR, IRS1, JAK3, LIF, PDX1, PER1, PIK3CA, PPARGC1A, PSEN1, PSEN2, PTGS1, RARA, SHH, SMAD4, SMAD7, SMO, STAT1, STAT6, TBP, TGFB1, THBD, TYK2

Column: pone.0065854.s009.xlsx-Table_S6-Unnamed_13
Caption: disease network is presented in Figure S3, all pairwise disease relations were given in **Table S6**  Pairwise disease associations. (XLSX)  Click here for additional data file
Genes (64): AKT1, APOA1, APOB, BMP2, BMPR1A, BMPR2, CDC5L, CNTF, CREBBP, CRY1, CTF1, ERCC3, F8, FOXA2, GRB2, GSTM1, GSTT1, HNF1A, IFNGR1, IGF1R, IL12A, IL12B, IL2, IL23A, IL23R, IL2RB, IL2RG, IL6, IL6ST, INS, INSR, IRS1, IRS2, LIF, MCM3, NCSTN, NPAS2, ORC5, OSM, PER1, PIK3CA, POLR2A, PPARGC1A, PPP2R1B, PROC, PSEN1, PSEN2, PSMA7, PTCH1, PTPA, PTPN1, RARA, RXRA, SHH, SMAD3, SMAD4, SMAD7, SOCS3, STAT1, TFPI, TGFB1, TGFBR1, THBD, TYK2

Column: pone.0065854.s009.xlsx-Table_S6-Unnamed_14
Caption: disease network is presented in Figure S3, all pairwise disease relations were given in **Table S6**  Pairwise disease associations. (XLSX)  Click here for additional data file
Genes (35): CNTF, CREBBP, F7, GSTT1, HNF1A, IFNG, IL12A, IL12B, IL2, IL23A, IL23R, IL6ST, INS, INSR, IRS1, IRS2, ORC5, OSM, PER1, PIK3CA, PIK3R1, PPARGC1A, PROC, PSEN1, PSEN2, PSMB10, PSMC1, PTCH1, PTGDS, RXRA, SHH, SMAD3, SOCS3, STAT1, STAT2

Column: pone.0065854.s009.xlsx-Table_S6-Unnamed_15
Caption: disease network is presented in Figure S3, all pairwise disease relations were given in **Table S6**  Pairwise disease associations. (XLSX)  Click here for additional data file
Genes (21): AKT1, BMP2, CDK9, F5, GLI2, IFNGR1, IL12A, IL12B, IL23R, INS, INSR, IRS1, IRS2, MCM2, PPARGC1A, PSEN2, PTPA, SMAD3, SMO, THBD, TYK2

Column: pone.0065854.s009.xlsx-Table_S6-Unnamed_16
Caption: disease network is presented in Figure S3, all pairwise disease relations were given in **Table S6**  Pairwise disease associations. (XLSX)  Click here for additional data file
Genes (11): AKT1, CREBBP, F5, FOXA2, IFNA1, IL12A, IL6ST, IRS2, PER1, PSEN2, SOCS3

Column: pone.0065854.s009.xlsx-Table_S6-Unnamed_17
Caption: disease network is presented in Figure S3, all pairwise disease relations were given in **Table S6**  Pairwise disease associations. (XLSX)  Click here for additional data file
Genes (7): IL2, IL2RG, INS, MCM2, MCM4, OSM, SHH

Column: pone.0065854.s009.xlsx-Table_S6-Unnamed_18
Caption: disease network is presented in Figure S3, all pairwise disease relations were given in **Table S6**  Pairwise disease associations. (XLSX)  Click here for additional data file
Genes (6): CREBBP, F8, IL6ST, INSR, SHH, TYK2

Column: pone.0065854.s008.xlsx-Core_proteins-Unnamed_1
Caption: was started with the proteins encoded by 574 genes (c-proteins) collected from previous studies (**Table S5**)  Core set of proteins, functional linkage network, functional modules enumerated, condensed T2D network. (XLSX)  Click here for additional data file
Genes (573): ABCA1, ABCC8, ABCG1, ACE, ACHE, ACP1, ACP7, ACTN4, ADA, ADAM17, ADAM30, ADAMTS9, ADCY5, ADCY8, ADH1C, ADIPOQ, ADIPOR1, ADIPOR2, ADM, ADORA2B, ADRA2A, ADRB2, ADRB3, AGER, AGRP, AGT, AGTR1, AKR1B1, AKT1, AKT2, ALB, ALDH2, ALOX5, ANGPT1, ANGPT2, ANGPTL4, AP3S2, APOA1, APOA2, APOA4, APOA5, APOB, APOC1, APOC3, APOE, APOM, AQP2, AQP7, ARAP1, ARHGAP4, ARHGEF12, ARNT, ASIP, ATF2, ATF6, ATP1A2, AVP, AVPR2, B2M, BARX2, BCL11A, BDNF, BMP6, BTC, C2CD4A, C2CD4B, C3, C4A, CA1, CACNA1A, CACNA1B, CACNA1C, CACNA1D, CACNA1E, CACNA1G, CALCA, CALD1, CAMK1D, CAMK2G, CAPN1, CAT, CBLB, CCL2, CCL5, CCNL1, CCR2, CCR5, CD14, CD163, CD1D, CD226, CD24, CD28, CD36, CD38, CD3E, CD4, CD40, CD40LG, CD44, CD48, CD59, CD80, CD86, CDC123, CDK2, CDKAL1, CDKN2A, CDKN2B, CDX2, CEBPB, CEL, CELA1, CETN3, CETP, CFI, CIDEA, CLOCK, CLPS, CMA1, CMIP, CNDP1, CP, CPB2, CPE, CPT1A, CR2, CRP, CRTC1, CRTC2, CRY2, CSF3, CST3, CTLA4, CTSB, CXCL10, CXCL12, CXCL8, CYP17A1, CYP1A1, CYP24A1, CYP27B1, CYP2C9, CYP2E1, CYP2R1, CYP3A4, DCD, DDIT3, DGAT2, DGKB, DPP4, DUSP12, DUSP9, ECE1, EDN1, EDNRA, EGF, EGFR, EIF2AK3, ELANE, ENPP1, ENSA, EP300, ERBB3, ESR1, EZR, F2, F3, F5, FABP2, FABP4, FADD, FADS1, FAS, FASLG, FCGR2A, FFAR1, FGF2, FGF21, FLT1, FOXA2, FOXA3, FOXC2, FOXO1, FOXP3, FTO, FXN, G6PC2, GAD1, GAD2, GAL, GALNT18, GANC, GC, GCC1, GCG, GCK, GCKR, GGT1, GH1, GHR, GHRL, GIP, GIPR, GLIS3, GLP1R, GNAI2, GNB1, GNB3, GOT1, GPD1, GPD2, GPT, GPX1, GPX3, GRB10, GRB14, GSTA1, GSTA3, GSTM1, GSTP1, GSTT1, GYS1, GZMB, HADH, HFE, HHEX, HIF1A, HLA-B, HLA-C, HLA-DQA1, HLA-DRA, HLA-DRB1, HLA-DRB5, HLA-E, HLA-G, HMG20A, HMGA2, HMOX1, HNF1A, HNF1B, HNF4A, HP, HSD11B1, HSD11B2, HSPA1A, HSPA5, HSPB1, HSPD1, HUNK, IAPP, ICA1, ICAM1, IDE, IFIH1, IFNA1, IFNB1, IFNG, IGF1, IGF2, IGF2BP2, IGF2R, IGFBP1, IGFBP2, IGFBP3, IKBKB, IL10, IL12A, IL12B, IL13, IL15, IL18, IL1A, IL1B, IL1RAP, IL1RN, IL2, IL21, IL21R, IL2RA, IL4, IL4R, IL6, IL6R, IL7, IL7R, INPPL1, INS, INSR, IRAK1, IRF8, IRS1, IRS2, IRS4, ISL1, ITGA2B, ITGAM, ITGB1, ITGB2, ITGB3, ITGB6, ITPR3, JAZF1, KCNA5, KCNJ10, KCNJ11, KCNK16, KCNMA1, KCNQ1, KEAP1, KIF11, KIR2DL2, KIR3DS1, KIRREL1, KIRREL2, KLF10, KLF11, KLF14, KLF4, KLF5, KRAS, LCK, LEP, LEPROT, LGALS3, LGR5, LIPC, LIPE, LIPG, LMNA, LMNB2, LMX1A, LNPEP, LPA, LPIN2, LPL, LRP2, LRP6, LRRC7, LTA, LTBR, MADD, MAEA, MAFA, MAP3K1, MAP4K5, MAPK1, MAPK10, MAPK14, MAPK3, MAPK8, MAPK8IP1, MAPK9, MAPRE2, MC3R, MC4R, MEF2C, MGMT, MIF, MME, MMP1, MMP14, MMP2, MMP9, MNX1, MPO, MSN, MTHFR, MTNR1B, MTOR, MTR, MTTP, NAMPT, NEUROD1, NEUROG3, NFE2L2, NFKB1, NFKBIA, NKX2-2, NKX6-1, NLRP1, NOS3, NOTCH2, NPHS2, NPPB, NPPC, NPY, NPY2R, NR0B2, NR3C1, NR5A1, NR5A2, OLR1, ONECUT1, PARP1, PAX3, PAX4, PAX6, PBX1, PCBD1, PCK1, PCSK2, PDCD1, PDHX, PDX1, PEA15, PEPD, PEX5L, PIK3CA, PIK3CB, PIK3CD, PIK3CG, PIK3R1, PIK3R2, PIK3R3, PKLR, PKM, PKN2, PLA2G2A, PLA2G4A, PLAGL1, PLIN1, PLS1, PLTP, PMF1, POLR2D, POMC, PON1, PPARA, PPARD, PPARG, PPARGC1A, PPARGC1B, PPP1R3A, PPP2R2C, PPRC1, PRC1, PRDX6, PRF1, PRKAA2, PRKAB2, PRKCB, PRKCD, PRKCE, PRKCZ, PROC, PRODH2, PROX1, PSMA6, PSMD6, PSMD9, PTF1A, PTGES2, PTGS2, PTPN1, PTPN2, PTPN22, PTPRC, PTPRD, PTPRN, PTPRN2, PYGL, PYY, RAI14, RBM43, RBMS1, RDX, RETN, RND3, RRAD, RYR2, S100A8, S100A9, S100B, SASH1, SCARB1, SCD, SCG5, SELE, SELL, SELP, SERPINA1, SERPINE1, SETD7, SH2B3, SHBG, SHC1, SHH, SLC11A1, SLC12A4, SLC18A2, SLC2A1, SLC2A2, SLC2A4, SLC30A8, SLC44A3, SMAD7, SOCS1, SOCS2, SOCS3, SOD1, SOD2, SPINK1, SPRY2, SREBF1, SRR, ST6GAL1, STAT1, STAT4, STK11, STX1A, SYN2, TAB2, TAP1, TAP2, TBX21, TBXA2R, TCERG1L, TCF7L2, TF, TFF3, TFPI, TGFB1, TGM2, THADA, THBD, TIMP1, TJP1, TLE4, TLR2, TLR3, TLR4, TMEM45B, TNF, TNFAIP3, TNFRSF11B, TNFRSF1A, TNFRSF1B, TNFRSF4, TNFSF10, TNFSF14, TP53, TP53INP1, TRPC6, TSC1, TSC2, TSPAN8, TTPA, TTR, TXN, TXNIP, UCP1, UCP2, UCP3, UNC5C, USF1, UTS2, UTS2B, UTS2R, VDR, VEGFA, VLDLR, VPS13C, VPS26A, VWF, WFS1, WRN, WWOX, XBP1, ZBED3, ZFAND3, ZFAND6, ZPLD1

Column: pone.0065854.s008.xlsx-T2D-CondensedNetwork-Interactio-Complex_Disease_Interventions_from_a_Network_Model_for_Type_2_Diabetes
Genes (179): AKT1, APOA1, APOA2, APOB, BHLHE41, BMAL1, BMPR1A, BMPR1B, BMPR2, CCNB2, CCNH, CDC25C, CDC45, CDC5L, CDC6, CDC7, CDK2, CDK7, CDK9, CDT1, CRY1, CTF1, DBF4, DOCK5, ELOB, ELOC, EP300, ERCC2, ERCC3, F10, F3, F5, F8, FOXA2, GMNN, GRB14, GRB2, GSTA4, GSTM1, GSTM3, GSTM4, GSTT1, GTF2B, HAUS1, HIF1A, HNF1A, IFNG, IFNGR1, IGF1R, IL11, IL12A, IL12B, IL12RB1, IL15, IL2, IL23A, IL23R, IL2RA, IL2RB, IL2RG, IL6, IL6ST, INSR, IRS1, IRS2, JAK1, JAK3, LIF, MCM10, MCM2, MCM3, MCM4, MCM5, MCM6, MCM7, MED1, MED12, MED14, MED17, MED21, MGST1, MTTP, NCOA3, NCOR2, NCSTN, NOTCH2, NR1D1, NR3C1, NRIP1, ORC2, ORC4, ORC5, OSM, PDX1, PER1, PER3, PIK3CA, PIK3R1, PLK1, POLR2A, POLR2C, POLR2D, POLR2E, POLR2F, POLR2G, POLR2H, POLR2I, POLR2K, POLR2L, PPARGC1A, PPP2CA, PPP2R1A, PPP2R1B, PPP2R2C, PRKCZ, PROC, PSEN1, PSEN2, PSMA1, PSMA2, PSMA3, PSMA4, PSMA5, PSMA6, PSMA7, PSMB1, PSMB10, PSMB3, PSMB4, PSMB5, PSMB6, PSMB7, PSMC1, PSMC2, PSMC5, PSMC6, PSMD10, PSMD12, PSMD13, PSMD2, PSMD4, PSMD6, PSMD7, PSMD8, PTCH1, PTGES, PTGES2, PTGIS, PTGS1, PTPN1, RARA, RXRA, SERPINC1, SHH, SLC2A2, SMAD1, SMAD2, SMAD3, SMAD4, SMAD6, SMAD7, SMO, SMURF1, SOCS3, STAT1, STAT2, STAT4, STAT6, TAF10, TBP, TBXAS1, TFPI, TGFB1, TGFBR2, THBD, TIMELESS, TYK2, UBC, ZFYVE9

Column: pone.0065854.s008.xlsx-T2D-CondensedNetwork-Interactio-Unnamed_1
Genes (180): AKT1, APH1A, APOA1, APOA2, BHLHE41, BMAL1, BMP2, BMPR1A, BMPR1B, BMPR2, CCNB2, CCNH, CDC25C, CDC45, CDC5L, CDC7, CDK2, CDK7, CDK9, CDT1, CLOCK, CNTF, CREBBP, CTF1, CYP1A1, DBF4, DOCK5, ELOC, EP300, ERCC2, ERCC3, F10, F2, F3, F5, F7, F8, FOXA2, GLI2, GMNN, GPX1, GRB2, GSTA4, GSTM1, GSTM3, GSTM4, GSTT1, GTF2B, HAUS1, HIF1A, IFNA1, IFNG, IFNGR1, IGF1R, IL11, IL12A, IL12B, IL15, IL15RA, IL2, IL23A, IL23R, IL2RA, IL2RG, IL6, IL6ST, INS, INSR, IRS1, IRS2, JAK1, JAK3, LIF, MCM10, MCM2, MCM3, MCM4, MCM5, MCM6, MCM7, MED1, MED12, MED14, MED21, MED24, MTTP, NCOA3, NCOR2, NCSTN, NPAS2, NR1D1, NR3C1, NRIP1, ORC1, ORC2, ORC4, ORC5, PDX1, PER1, PER3, PIK3R1, PLK1, POLR2A, POLR2B, POLR2C, POLR2D, POLR2F, POLR2G, POLR2H, POLR2I, POLR2K, POLR2L, PPARGC1A, PPP2R1A, PPP2R1B, PPP2R2C, PRKCZ, PROC, PSEN1, PSEN2, PSMA1, PSMA2, PSMA3, PSMA5, PSMA6, PSMA7, PSMB1, PSMB10, PSMB2, PSMB3, PSMB4, PSMB5, PSMB6, PSMB7, PSMC1, PSMC2, PSMC5, PSMC6, PSMD10, PSMD12, PSMD13, PSMD2, PSMD4, PSMD6, PSMD7, PTCH1, PTGDS, PTGES, PTGES2, PTGS1, PTPA, PTPN1, RACK1, RARA, RXRA, SERPINC1, SHH, SLC2A2, SMAD1, SMAD2, SMAD3, SMAD4, SMAD6, SMAD7, SMURF1, SOCS3, STAT1, STAT2, STAT4, STAT6, TAF10, TAF9, TBP, TBXAS1, TGFBR1, TGFBR2, THBD, TYK2, UBC, ZFYVE9

Column: pone.0065854.s008.xlsx-T2D-CondensedNetwork-Nodes-Unnamed_1
Genes (202): AKT1, APH1A, APOA1, APOA2, APOB, BHLHE41, BMAL1, BMP2, BMPR1A, BMPR1B, BMPR2, CCNB2, CCNH, CDC25C, CDC45, CDC5L, CDC6, CDC7, CDK2, CDK7, CDK9, CDT1, CLOCK, CNTF, CREBBP, CRY1, CTF1, CYP1A1, DBF4, DOCK5, ELOB, ELOC, EP300, ERCC2, ERCC3, F10, F2, F3, F5, F7, F8, FOXA2, GLI2, GMNN, GPX1, GRB14, GRB2, GSTA4, GSTM1, GSTM3, GSTM4, GSTT1, GTF2B, HAUS1, HIF1A, HNF1A, IFNA1, IFNG, IFNGR1, IGF1R, IL11, IL12A, IL12B, IL12RB1, IL15, IL15RA, IL2, IL23A, IL23R, IL2RA, IL2RB, IL2RG, IL6, IL6ST, INS, INSR, IRS1, IRS2, JAK1, JAK3, LIF, MCM10, MCM2, MCM3, MCM4, MCM5, MCM6, MCM7, MED1, MED12, MED14, MED17, MED21, MED24, MGST1, MTTP, NCOA3, NCOR2, NCSTN, NOTCH2, NPAS2, NR1D1, NR3C1, NRIP1, ORC1, ORC2, ORC4, ORC5, OSM, PDX1, PER1, PER3, PIK3CA, PIK3R1, PLK1, POLR2A, POLR2B, POLR2C, POLR2D, POLR2E, POLR2F, POLR2G, POLR2H, POLR2I, POLR2K, POLR2L, PPARGC1A, PPP2CA, PPP2R1A, PPP2R1B, PPP2R2C, PRKCZ, PROC, PSEN1, PSEN2, PSMA1, PSMA2, PSMA3, PSMA4, PSMA5, PSMA6, PSMA7, PSMB1, PSMB10, PSMB2, PSMB3, PSMB4, PSMB5, PSMB6, PSMB7, PSMC1, PSMC2, PSMC5, PSMC6, PSMD10, PSMD12, PSMD13, PSMD2, PSMD4, PSMD6, PSMD7, PSMD8, PTCH1, PTGDS, PTGES, PTGES2, PTGIS, PTGS1, PTPA, PTPN1, RACK1, RARA, RXRA, SERPINC1, SHH, SLC2A2, SMAD1, SMAD2, SMAD3, SMAD4, SMAD6, SMAD7, SMO, SMURF1, SOCS3, STAT1, STAT2, STAT4, STAT6, TAF10, TAF9, TBP, TBXAS1, TFPI, TGFB1, TGFBR1, TGFBR2, THBD, TIMELESS, TYK2, UBC, ZFYVE9
